Paper: PMC6765831
Source: Rummagene, which extracts columns of genes from supplementary tables. Genes are given as human symbols even where the study used another organism, and not in the table's order.

Column: ijerph-16-03295.nxml--Perspectives
Caption: calculation results are comprehensively provided in Appendix A. Overall analysis results are given in **Table 11**  Local and global weights for the dimensions and criteria of universal health coverageService-Based (P1)C2C3D2C5D3C7C8Financial-Based (P2)C10C11D5C13C14
Genes (9): C12orf57, C2, C3, C5, C7, DIO2, DIO3, MAB21L3, SUPT20H
